Source: Rummagene, which extracts columns of genes from supplementary tables. Genes are given as human symbols even where the study used another organism, and not in the table's order.

Genes (640): NFKBIE, MAP2K2, POLQ, TFE3, TRRAP, NR4A3, PRKAR1A, RMI2, OTC, BCOR, MYH11, SRGAP3, HOXA1, RBM15, PTPN6, CBFA2T3, EED, ROBO2, SMARCE1, LZTR1, DDX10, SKI, LMO1, TET1, CCNC, PRKCB, ANK1, HR, CSF1R, SALL4, CD2, POLD1, KDM5C, SIRPA, FAM135B, TBX3, EPHA3, KTN1, DNAJB1, RUNX1, ARID2, UBP1, WRN, ISX, FAM131B, CHEK2, ERBB3, ERCC2, PBX1, STAT6, AFF3, RANBP2, PPP2R1A, ETV6, MUC1, NUP98, DROSHA, CDKN1B, CP, CHST1, CANT1, SETD2, RABEP1, EGF, FAM47C, NUTM2B, MUC4, IRF4, NCKIPSD, CDK4, AK2, CHST11, SPECC1, F3, ZBTB1, PIM1, NONO, PTCH1, SPEN, CRNKL1, WWP2, PRDM16, BCL9, MYCL, BCL7A, CTNNB1, C7, AFDN, ARAF, GC, GATA3, NIN, AXIN1, ZNF384, LAT, C3, PDCD1, TCEA1, THRAP3, LRP1B, GNAS, GLI1, STK11, TCF3, A1CF, FAT4, LEF1, BCR, CHD2, STRN, TAF1, FAT1, PLCG1, CDH10, CACNA1D, CNOT3, ELK4, EBP, RAD51B, AMT, EGFR, BIRC3, CHD7, RAC1, GNA11, TGFBR2, CSF3, SI, ZNF479, POLG, TFEB, LRIG3, APOB, IDH1, NF1, RP1, UBR5, RGPD3, IL7R, MYH9, SS18L1, MAML2, CYSLTR2, CCR7, NCOA4, SOX2, GATA1, PTPN13, SFRP4, THRA, CHD4, KAT6B, CD74, COL1A1, ERCC5, CDC6, WT1, F7, CLTCL1, PTK6, SRC, ELF3, WNK2, NCOA2, MGA, TSC1, GMPS, GAS7, ERCC4, EPAS1, AFF1, CIITA, TRIM2, NF2, ABL2, KEAP1, TET2, TP63, TRIM27, PDGFRA, ECT2, MLH1, EXT2, NFATC2, FBLN2, PAX5, TRIM24, MUC16, TEC, TNN, KAT7, NUMA1, MSH2, GOLGA5, RHOH, GATA2, PAFAH1B2, FIP1L1, DDX5, HOXC13, PSIP1, MAP2, BRCA2, NUTM1, CNTNAP2, EZR, DNMT3A, MSI2, TPR, MRTFA, KMT2C, CREB1, FEN1, SP8, NOTCH2, TBXT, BUB1, GPHN, NFIB, PRCC, CD209, CAMTA1, ZNF521, PARG, MAP3K13, TBP, MYD88, ATM, MSH6, KLF4, FLT3, USP6, F12, IKBKB, CDH17, AFF4, FOXA1, ARC, FST, NCOR1, PBRM1, BIRC6, HLA-A, TNK1, FANCE, CCDC6, JAZF1, BTK, HOXC11, MLLT3, ACVR2A, DICER1, DDX1, PSD, FAS, FBL, DCC, SS18, ELL, SF1, MECOM, MLLT1, JAK3, KNL1, NUTM2A, CCND2, ZEB1, IKZF1, SDHB, CBL, CCR4, ZRSR2, F5, FLI1, KDSR, ACKR3, PRDM1, KL, HNRNPA2B1, SLC45A3, BRCA1, ITK, AMER1, BUB1B, MSN, BCL11B, KDR, MYH1, SF3B1, FAT3, NSD2, ATR, SMO, NFE2L2, BAP1, PTPRC, OXR1, EIF3E, LMNA, MED12, MTOR, TRIM3, ZFHX3, EZH2, TAF15, FLCN, ARNT, JAK1, MAP2K1, COL2A1, TNC, ARHGEF12, HEY1, NFE2, PTPRK, ELF4, WAS, CDKN2A, BRD3, NAB2, MYO5A, NTHL1, TG, CTNNA2, ARID1B, SUZ12, EML4, PIK3R1, P2RY8, CA1, TENT5C, ETV4, PRF1, ZNRF3, HNF1A, JUN, GRM3, MAFB, ASXL1, APC, H3C2, CLIP1, ERBB4, WWTR1, FOXO3, CDK6, VTI1A, NTRK3, KCNJ5, CALR, CTNND2, AKT1, SMARCB1, CRTC3, PDE4D, ZNF19, GRIN2A, CTCF, MITF, MAP3K1, RAF1, SDHC, FLNA, PTPRB, ERC1, ECT2L, CBLC, TCP1, PML, RAP1GDS1, CLTC, RPN1, CXCR4, CARS1, FGFR3, BMPR1A, CREB3L1, JAK2, XPC, ARID1A, PER1, ATRX, PTPRT, PRDM2, CDH11, ACSL3, C6, MET, SDHD, FGFR1, CYLD, VAV1, RIN2, MTA1, ROS1, BRD4, FES, RARA, DCAF12, RECQL4, IK, GOPC, TRIP11, PIK3CA, PDE4DIP, RGS7, NSD1, GK, RLF, CNTRL, PCBP1, SEPTIN6, MN1, MED1, BCL6, CRTC1, NRG1, PRPF40B, CREBBP, REL, NKX2-1, TNFRSF14, LCP1, BMP5, KDM5A, PALB2, PWWP2A, CUL3, KIF5B, TK1, BRAF, LASP1, MYC, FOXL2, TAL1, HSP90AA1, ZNF331, RET, TRAF7, RALGDS, FKBP9, RECQL, CSMD3, FUBP1, ASXL2, NCOA1, LHFPL6, KDM6A, LPP, CREB3L2, MB21D2, NTRK1, EPHA7, EP300, BRIP1, PRPF4, FAH, NCOR2, CBFB, CLP1, ARHGAP5, AXIN2, TSC2, CEP89, ABI1, ITGAV, CUX1, POLE, ERG, PDGFRB, EBF1, TP53, DCAF12L2, WIF1, CBLB, NOTCH1, KMT2D, ERBB2, CDKN2C, SEPTIN9, CARD11, RHO, TCF7L2, ESR1, FBXW7, MLLT10, PPFIBP1, RCC2, FUS, C5, COL3A1, AKT3, TOP1, TCF7, BCLAF1, RB1, BARD1, POU5F1, SP1, NSD3, NBEA, PABPC1, TRIM33, ALDH2, TFRC, RUNX1T1, LARP4B, FANCD2, CSF3R, TLX3, FGFR4, AK3, PAX3, PREX2, SMC1A, DNM2, IL6ST, EPS15, CASP8, RCE1, HIP1, TF, SLC34A2, IDH2, SMAD3, TFPT, RNF43, HSP90AB1, GNAQ, PCM1, ARHGEF1, ATP1A1, ATIC, BLM, DDB2, KIAA1549, MPL, PICALM, BCL11A, CRLF2, POT1, FGFR2, RSF1, EWSR1, PF4, SYK, ETV5, CD7, ELN, CCNB1IP1, MEN1, PTPN1, STAT5B, CIC, KMT2A, ARHGAP26, SDHA, LIFR, BCORL1, STIL, IRS4, PPM1D, USP8, HLF, CDK12, GPC3, CTNND1, CR1, MDM2, HRAS, APOBEC3B, F2, FOXP1, FOXO1, MTCP1, SMARCA4, MMUT, KIT, STAG1, TAT, AKT2, NFKB2, ABL1, NT5C2, WDCP, TSHR, ATP2B3, MYCN, MYB, IL2, DDR2, FCGR2B, TH, MUTYH, TERT, FOXO4, XPO1, CDH1, KAT6A, TBL1X, PMS2, SBDS, ALK, NBN, SHTN1, ZMYM3, PAX7, SETBP1, FLT4, PAX8, MLLT6, IL21R, FANCA, FCRL4, LRP1, TMPRSS2, LARP4, RBM10, EXT1, CCND1, ZBTB16, DCTN1, MALT1, STAG2, ZNF3, HIC2, CCND3, AR, AKAP9, SGK1, BCL9L, STAT3, NUP214, PC, ACVR1, ZNF429, SND1, OLIG2, SUFU, RNF213
Column: 41525_2021_229_MOESM2_ESM.xlsx-Supplementary_Data_1e-Unnamed_18
Caption: Table **1**  Supplementary Data 1

Genes (814): CCNB1, FST, FLCN, CNTRL, BUB1B, CLIP1, RUNX1T1, PARG, LMO1, EZH2, MLH1, FCGR2B, FHIT, SSX1, MYOD1, CTNNB1, HOXD1, ZBTB1, FAT1, GLI1, TCEA1, ARID1A, PTCH1, PIK3CA, BRAF, CYP2C8, TMPRSS2, TH, ELF4, PRCC, HOOK3, GNAQ, EPS15, SP1, SGK1, EED, TF, MEN1, HOXA13, CDK6, CA1, F3, GOPC, RNF43, CTNND1, PTPRB, CDX2, FIP1L1, DNMT3A, SUFU, NCOR1, BARD1, ETV6, SH2B3, ERBB2, KCNJ5, DNAJB1, DUX4, HLA-A, SF3B1, SETBP1, AFDN, ERCC5, TNF, ATRX, TBL1X, GNA11, ZMYM3, NFKBIE, YOD1, ERG, ZEB1, SHTN1, PTEN, MSH6, ZNF384, U2AF1, SBDS, RSPO3, ACVR1, CEP89, CD74, GMPS, PRDM16, CUX1, CSF3, USP6, HMGA1, MECOM, LIF, MALT1, EGF, AR, TSC1, SALL4, CP, WT1, ELK4, MAF, CDKN1B, HOXC13, NR4A3, ALB, NF2, DDX3X, TP53, RNF2, AK1, C7, NIN, AK2, POU5F1, CBL, CA4, TCF12, IL21R, BCORL1, DCTN1, NTHL1, KAT6B, FLT3, TPM4, SLC45A3, BCL3, CD27, EGFR, GATA1, PRRX1, TRIM3, SFPQ, CREBBP, RP1, GC, CSF1, CDK12, F7, LAT, SPOP, MB21D2, OTC, FAH, PDE4D, ACVR2A, AIP, CD28, NUTM2A, FOXL2, TRAF7, ATM, GRM3, PLCG1, HR, GRIN2A, PPP2R1A, BCL9, FAM131B, CDH11, BRIP1, PICALM, TBX3, CLTC, TFPT, FUBP1, TENT5C, AXIN2, NFE2L2, NF1, TEC, PTPN6, THRA, CDKN1A, PABPC1, ANK1, SIRPA, NKX2-1, MED12, HIF1A, FH, SET, CCNE1, DCC, ABL2, NCOA4, ARID1B, MLLT6, LCK, SPECC1, HEY1, SI, CBLB, TBL1XR1, NTRK3, IDH1, CBLC, NCOR2, ISX, YWHAE, FBXO11, JAK2, KIF5B, ZFHX3, PIK3R1, MET, MITF, KMT2D, ECT2, HMGN2, NRAS, PF4, BRCA1, NT5C, MT3, IKBKB, CDH1, STAT6, FANCC, CLP1, RANBP2, MNX1, EIF1, KIT, MLLT10, CDC7, EBP, LMO2, SMC1A, PTPRK, STAT5B, ATIC, JAZF1, DICER1, BCL11B, HSP90AA1, MAP2K1, ROBO2, ZRSR2, STRN, CD79A, FLNA, ITK, BLM, TOP1, CREB1, MED1, RHOH, JUN, FOXP1, TFG, POLQ, WIF1, ELL, PPARG, APOBEC3B, EPHA3, HERPUD1, DDIT3, CASP8, LPP, FES, KIAA1549, TERT, MYH11, MYO5A, GPC3, CTNND2, POLE, BRCA2, NPM1, EN1, PCM1, ALDH2, RPL5, COL2A1, MMUT, IL2, MUC16, PTPN13, F2, FGFR3, PDGFRB, GK, AFF1, CER1, NSD2, IDH2, WDCP, ERCC4, NFKB2, SDHD, F12, TBXT, ATF1, MAX, MSH2, RPN1, CHEK2, SMARCE1, PRDM2, KTN1, ASPSCR1, CDK4, CCND2, TFEB, DDR2, BCL10, B2M, RB1, F5, CS, EIF1AX, MAP2K2, ELN, MTCP1, TPM3, LARP4B, TMEM127, RAD51B, MYC, MYCN, FANCE, SUZ12, BMPR1A, ACKR3, NT5C2, NFATC2, CDKN2A, MN1, CTNNA2, SS18L1, FBL, ARHGEF1, MLF1, AKT1, RARA, MLLT3, EPAS1, STAG1, OLIG2, GPHN, NBN, PDCD1LG2, FAM47C, MPL, CHD4, KDSR, TAF15, PRDM1, ITGAV, XPA, LSM14A, BCOR, TCF7, ARNT, ZNF521, GATA2, CHIC2, CALR, BTG1, TLX1, RPL22, GAS7, REL, LYL1, SND1, SDC4, ACSL6, MTOR, MDM2, GATA3, ARHGAP5, AFF3, FEV, CHCHD7, C5, EIF3E, RAN, ETV4, ERCC3, PRF1, BCL2L12, RAD21, TRRAP, PTPN11, IL7, CIITA, BRD3, UBR5, DNM2, CSMD3, DDX5, NUP98, CDH10, AKT2, KNSTRN, CEP43, TPR, NUP214, BCL2, NACA, RGS7, DDX1, PHF6, FAS, CYSLTR2, FOXO3, FKBP9, FSTL3, ROS1, PWWP2A, UTY, ZNRF3, IKZF1, PCBP1, CD79B, MDM4, FANCA, VTI1A, CDH17, FAT3, POU2AF1, NCOA2, DEK, SSX4, LIFR, PPFIBP1, DGCR8, LEF1, SMARCA4, STK11, POLD1, TSHR, IST1, SDHA, CREB3, RHOA, FOXO4, FUS, KNL1, BCL11A, BAP1, PRKCB, ARID2, H3-3A, TCF3, PER1, ZNF19, STIL, IL21, CXCR4, MAML2, H3-3B, RLF, ARHGEF12, CANT1, CHD2, TNC, TBP, NOTCH1, MUC1, BCL6, ASXL2, RCC2, SMO, RAC1, MLLT1, USP8, HOXA1, PBX1, PRKAR1A, TG, ID2, ERCC2, ELF3, MAP3K1, DCAF12L2, NCOA1, SMAD3, MYH9, KL, LHFPL6, CDC6, TAF1, CBFB, TRIM27, A1CF, TFE3, TET2, BRD4, LCP1, LMNA, ERC1, MUC4, SS18, RAP1GDS1, ZNF479, SP6, PTPN1, RECQL, IL6, HOXA11, CSF1R, FLT4, RHO, LRIG3, GNAS, PAFAH1B2, OMD, ETV5, FAT4, IRF4, CCND1, XPC, JAK1, ERBB4, SYK, THRAP3, HMGA2, RECQL4, EXT2, PAX8, TNFRSF14, EP300, PRPF4, RGPD3, FCRL4, RDM1, CHD7, POLG, CCDC6, MAP3K13, KLK2, FBXW7, TNFRSF17, EXT1, FEN1, FLI1, PML, NUTM1, HOXD13, MRTFA, CRTC1, CCNB1IP1, CCNC, FGFR2, NFIB, ARHGAP26, SPEN, RAD51, TSC2, MSI2, APC, BCR, KDM5C, PAX7, HOXA9, NUMA1, CDKN2C, AKT3, PMS2, MSN, ETNK1, KDM5A, RCE1, CTCF, ECT2L, CNTNAP2, FAM135B, CHST11, NTRK1, RD3, NUTM2B, FOXR1, RNF4, CD209, SF1, KEAP1, MGA, PMS1, BUB1, BCL2L1, CSF3R, S100A7, ZNF429, TNFAIP3, EWSR1, ZNF331, BCL7A, TRIM24, TK1, HLF, CIC, ETV1, NSD1, EBF1, APOB, COL3A1, SMARCD1, PSIP1, MAPK1, CCND3, AMER1, DRG1, WRN, CYLD, ERBB3, KLF4, RET, WAS, ATP1A1, SFRP4, HIC2, FOXA1, KAT6A, ABI1, LASP1, P2RY8, H3C2, RAF1, CDK1, LRP1, C3, NONO, EIF4A2, FANCG, HNF1A, STAT3, LARP4, PPP6C, CD274, ACSL3, SETD2, ID1, FNBP1, CCR7, HOXD11, PTK6, PTPRC, PTPRT, POT1, SMAD4, PAX5, PIK3CB, RIN2, MAL, RBM10, HIP1, SKI, CNOT3, PC, CACNA1D, STAG2, TAL1, TRIM2, DDX6, KLF6, PDE4DIP, WNK2, MYH1, PDC, ATP2B3, DCT, PPM1D, SRC, PIM1, FGFR4, RNF213, KRAS, TCF7L2, LRP1B, TET1, C6, BTK, CNBP, CUL3, PSD, FANCF, BCLAF1, NSD3, MAFB, CHST1, SOX2, IL7R, MTA1, CBFA2T3, ARC, TFRC, NBEA, SMARCB1, RMI2, AK3, CNBD1, ZCCHC8, HRAS, RUNX1, QKI, BCL9L, PHOX2B, PRKACA, FBLN2, ALK, SLC34A2, COL1A1, TAT, TNN, DCD, VAV1, ATR, EPHA7, ABL1, CD2, TRIM33, ASXL1, ZNF3, SRSF3, TNK1, WWP2, BIRC3, LSM1, TGFBR2, CDC73, DROSHA, MAP2K4, MYCL, PRPF40B, KMT2A, DAXX, CARS1, OXR1, RSPO2, UBP1, DDB2, RBM15, DDX10, FOXO1, PALB2, SRGAP3, KDM6A, CR1, TCP1, SH3GL1, AMT, VHL, MUTYH, CRLF2, ZBTB16, CREB3L2, NFE2, SDHB, PDGFRA, RALGDS, TCL1A, KDR, AKAP9, SDHC, XPO1, FANCD2, NRG1, AXIN1, SDHAF2, C2, RABEP1, FIBP, CRTC3, CARD11, PBRM1, MYB, PREX2, CAMTA1, HSP90AB1, SMAD2, ESR1, NDRG1, CA2, DCAF12, WWTR1, AFF4, FGFR1, KAT7, HNRNPA2B1, RSF1, GOLGA5, IRS4, BMP5, ZNF2, BIRC6, IK, LZTR1, MB, HOXC11, EZR, TP63, CREB3L1, MYD88, CRNKL1, MAP2, NCKIPSD, NOTCH2, ARAF, PDCD1, NAB2, CD7, PAX3, IL6ST, CCR4, TRIP11, EML4, SP8, PDGFB, COA1, CLTCL1, JAK3, KMT2C, PLAG1, RPL10
Column: 41525_2021_229_MOESM2_ESM.xlsx-Supplementary_Data_1f-Unnamed_3
Caption: Table **1**  Supplementary Data 1

Genes (783): BRCA2, ROBO2, FNBP1, FANCG, MUC4, MAML2, BCL9L, PML, CHST11, STAT3, C7, REL, MYCN, FAM135B, COA1, GOLGA5, MNX1, WIF1, MEN1, STK11, CDKN1B, ACKR3, SMAD3, RNF2, CCNB1, DCAF12, LIF, CEP43, HR, CALR, PAX5, ZRSR2, MYD88, MSH2, C6, CRLF2, CHST1, KDR, SMO, CARS1, USP6, TRIM27, EBP, ESR1, CREBBP, BRCA1, AXIN1, RHO, WRN, CHD2, CYSLTR2, ITGAV, DDX3X, CYP2C8, TBL1X, XPA, LRIG3, CBLB, TBXT, SMAD4, ACSL6, FAM47C, ARAF, TOP1, OLIG2, MED1, PTCH1, CCND2, FLT3, EBF1, NFE2, ERBB2, PLAG1, FAM131B, HLF, ABL2, EPAS1, DCT, TCP1, CHD7, TG, TCF7, SGK1, CTNND2, UTY, UBR5, SS18L1, NRG1, NPM1, MTA1, TBL1XR1, BCL11A, EXT1, AXIN2, RABEP1, CHCHD7, KCNJ5, SH2B3, ARID1A, HOOK3, MALT1, KLK2, MYO5A, PRKCB, IL21, LAT, THRA, FLT4, KTN1, TLX3, CCNB1IP1, FUS, NCKIPSD, KDSR, COL3A1, CS, EGF, PTEN, IDH1, TFG, SPEN, CCND1, CSMD3, SBDS, ANK1, ZNF429, NF1, GNAS, CSF1, DRG1, MN1, ELL, ERC1, NBEA, TENT5C, LARP4B, POU2AF1, SEPTIN6, NOTCH1, RGPD3, FBXW7, MYOD1, ATR, NRAS, SMARCE1, CD74, HEY1, DEK, ID3, CD79B, RALGDS, FOXL2, PIK3CB, IK, DAXX, SSX1, SLC34A2, SEPTIN5, YWHAE, PPM1D, WT1, UBP1, ATP2B3, CER1, CAMTA1, MAP2, HNRNPA2B1, TLX1, TNC, STAG2, ABI1, IRF4, AK1, TRIM2, LRP1B, MGA, CBLC, ERCC4, CCND3, ALDH2, ITK, SP6, ERCC5, IDH2, CCDC6, ETNK1, ASXL1, JUN, FOXO1, CDC73, LPP, NSD2, TNFRSF14, RB1, HNF1A, ARC, GATA3, JAZF1, IL6, PER1, IKBKB, PDGFRA, PCM1, B2M, AIP, MUC1, HERPUD1, ECT2, TNN, MAX, H4C9, BCL9, SDHA, FLCN, RHOA, NUTM2A, GPHN, BRD4, CXCR4, TP63, ROS1, PAX3, CYLD, PIM1, TET1, CCR7, NSD3, PREX2, PRDM16, RARA, DCTN1, EPHA3, MAP2K1, NIN, PRDM1, ZNF331, CANT1, CDK4, FCRL4, BCORL1, NFATC2, BMPR1A, MAP2K4, KNL1, TFEB, NBN, ATP1A1, AFF3, PSIP1, BTK, NUP98, MLF1, IST1, XPO1, ZNF384, ETV4, SOX2, STAT5B, APOB, KAT6A, MYH1, SP8, EIF4A2, MLLT3, NDRG1, CASP8, MAFB, DCC, CDK1, PDE4DIP, CTCF, CREB3L2, MAP3K1, CDK6, SND1, CLTCL1, LSM14A, CNTRL, NTRK1, ZNRF3, FGFR4, MED12, SLC45A3, MB21D2, NCOR2, SHTN1, NFE2L2, F2, AFDN, BCL6, MLH1, HIF1A, PRDM2, RNF43, SDC4, CA1, CLP1, RAF1, GNA11, GLI1, ARHGAP26, CNTNAP2, WNK2, CNBP, MET, SETBP1, SMAD2, PRCC, ARHGEF12, ELF3, PBRM1, CLTC, CHD4, VTI1A, ACVR1, PRRX1, PRPF40B, TPM4, MLLT1, HIP1, FAT3, ALB, AKT3, PCBP1, BCL2L12, SMARCA4, RUNX1, ECT2L, MSH6, PABPC1, FGFR2, BRAF, HLA-A, DDX10, MAP2K2, ACSL3, PALB2, GC, TMPRSS2, TRAF7, EN1, WWP2, THRAP3, SYK, BMP5, KDM5C, TPR, CCNC, ELK4, HOXA11, WWTR1, PRKACA, TRIM3, BRIP1, GATA1, EXT2, KLF4, PPP6C, DDX5, F7, MAF, CARD11, S100A7, FANCC, CTNNA2, QKI, FBLN2, FOXO3, RP1, MPL, ARID1B, MSN, BCR, IL21R, HOXA13, SPOP, CD27, EPS15, H3-3B, MRTFA, TGFBR2, HSP90AA1, POT1, FST, CIITA, HOXC13, KLF6, BARD1, FHIT, FAT4, ACVR2A, AFF4, TRRAP, KIT, DNAJB1, GK, TAF15, DDX1, VAV1, HOXA9, RD3, TSC1, APC, HOXD1, NFIB, CDH10, F3, GAS7, SETD2, AMT, CTNND1, DROSHA, HOXD13, NCOR1, NONO, AK2, ERBB3, F12, OXR1, LMNA, LHFPL6, SMARCB1, IL7R, EP300, ZNF521, RAP1GDS1, NSD1, SALL4, BCL3, TET2, C2, FANCF, NCOA2, MB, VHL, POLE, RLF, ATF1, COL2A1, FEN1, PDCD1LG2, TCF12, PSD, BUB1, LARP4, TCF7L2, HSP90AB1, CD2, SDHAF2, FES, WDCP, FGFR1, KAT7, TH, MYCL, EIF3E, H3-3A, ARID2, JAK3, BCOR, PTPN6, ETV6, STIL, NT5C2, NF2, MAP3K13, FBXO11, PTK6, HIC2, RGS7, RECQL4, PPFIBP1, GRM3, TPM3, ZNF2, BLM, DGCR8, RPL22, SS18, KIF5B, RCE1, AK3, MMUT, USP8, BIRC3, CDX2, RHOH, CR1, CSF1R, CREB3L1, GATA2, RUNX1T1, SDHB, RAD51B, FOXA1, KEAP1, MYC, IRS4, BUB1B, ID1, F5, RSPO3, C5, ZMYM3, ZNF3, RAC1, PTPRK, TEC, CDK12, CDC6, C3, LZTR1, BIRC6, RSPO2, CD7, CA2, SUFU, TBP, SRGAP3, XPC, PPARG, PMS2, CA4, STAT6, HOXA1, ISX, RCC2, MYH9, CIC, KMT2C, SEPTIN9, STAG1, CUL3, TRIM33, SH3GL1, ASXL2, SIRPA, GPC3, SMC1A, TSC2, TCL1A, FBL, KAT6B, POLG, CREB1, RDM1, ATIC, GMPS, JAK2, HMGA1, BCL2L1, ABL1, CACNA1D, LMO2, PDGFRB, BAP1, EPHA7, SI, ZFHX3, ZNF479, BCLAF1, P2RY8, NFKBIE, LIFR, FKBP9, PPP2R1A, PLCG1, ZNF19, NAB2, SF3B1, AKT1, ZEB1, FOXO4, PAFAH1B2, NUTM1, WAS, IL6ST, MDM2, A1CF, PTPN13, RBM15, RIN2, RBM10, RPL5, ALK, TAF1, CP, TNK1, LCP1, MITF, TERT, MUTYH, SF1, TNFAIP3, DCAF12L2, AFF1, CBL, POLQ, EZR, PARG, KDM6A, PDE4D, CDKN1A, CDKN2A, POLD1, GOPC, ERG, HOXD11, CDH17, SET, DDB2, PTPN11, ARHGEF1, KMT2D, TFPT, PHOX2B, CNBD1, CD274, TRIP11, FAH, BCL11B, OMD, NUP214, NFKB2, NTRK3, ARNT, SRSF2, TMEM127, EWSR1, CCNE1, RPN1, NOTCH2, IKZF1, TP53, PC, BRD3, SP1, MUC16, PAX7, SFRP4, RAD21, FIBP, KMT2A, EED, MYB, ZBTB1, RSF1, FANCA, LRP1, AKT2, ZCCHC8, ETV5, CDH1, PWWP2A, PBX1, PIK3R1, FLNA, MDM4, FCGR2B, ZBTB16, MLLT6, RANBP2, CNOT3, FAT1, CLIP1, CBFB, FANCD2, TAT, EML4, SRC, CCR4, GRIN2A, ATM, H3C2, PTPRT, ASPSCR1, MTOR, CDH11, TRIM24, MSI2, COL1A1, LEF1, CRNKL1, ELN, CHEK2, CBFA2T3, DICER1, ARHGAP5, CRTC1, SKI, JAK1, AR, ERCC3, AMER1, DNMT3A, MAPK1, TF, BCL2, APOBEC3B, TFE3, DDIT3, PTPRB, PIK3CA, DDR2, SPECC1, TFRC, BCL10, FOXP1, FH, PDGFB, YOD1, PTPN1, RPL10, ERCC2, ERBB4, EGFR, TCF3, FAS, KL, PRKAR1A, KIAA1549, CDC7, TBX3, SMARCD1, AKAP9, HRAS, ELF4, CD28, TAL1, MLLT10, PRPF4, KRAS, EZH2, ETV1, MYH11, LCK, PICALM, KNSTRN, CTNNB1, SRSF3, GNAQ, FUBP1, CREB3, KDM5A, NUTM2B, OTC, PTPRC, PDCD1, FIP1L1, CUX1, CD79A, FLI1, ATRX, MAL, PAX8, HOXC11, POU5F1, NCOA1, RMI2, RNF213, NCOA4, FGFR3, FANCE, SFPQ, PRF1, CEP89, STRN, DNM2, MECOM, CSF3R, NKX2-1, DDX6, RET, NUMA1, SUZ12, PMS1, TCEA1, CRTC3, NR4A3, RECQL, PDC, TSHR, LMO1
Column: 41525_2021_229_MOESM2_ESM.xlsx-Supplementary_Data_1f-Unnamed_6
Caption: Table **1**  Supplementary Data 1

Genes (787): PICALM, VAV1, DDX5, SP1, PTPRK, GNAS, HMGA1, SP8, GNAQ, LYL1, SS18L1, TCF3, TFEB, CP, F3, NT5C, ROBO2, CD7, TET1, MUC4, STIL, RECQL4, MAP2K2, CA2, LARP4, SYK, CD79B, TPR, CHD2, NFE2, BRCA2, HOXA1, RNF2, WIF1, CLIP1, XPC, NSD1, DDIT3, RPL5, APC, SMC1A, LIF, TET2, RCC2, SEPTIN5, DCTN1, CCNC, HOXA9, FUBP1, KNL1, PF4, MED1, SBDS, CARS1, SEPTIN6, LCP1, RAD51, RGS7, PDGFRA, SLC34A2, ECT2, SRSF3, SRGAP3, EBP, LIFR, ZEB1, TNK1, BCL2L12, SALL4, CBL, RAD21, PTPRB, STAT6, ESR1, CLTCL1, MTA1, NUP98, CCND3, EIF1, TCP1, CREB1, PTPN11, CIITA, IL6ST, POLD1, ELK4, ZNF2, NAB2, PCM1, IDH1, CSF3R, PER1, LMO1, RD3, SGK1, TNFRSF14, WDCP, CTNND1, SMARCD1, NF1, FIP1L1, DCT, MAP2K4, SHTN1, PRRX1, DCD, IK, MALT1, PTPN6, JAZF1, NSD3, NFATC2, IL7, EIF1AX, KDM5C, SI, TBX3, H3-3A, MAP2, MYH1, HSP90AB1, KDM5A, ELN, SMO, AK2, FST, TRRAP, POU5F1, GPHN, MLLT10, ETV4, TRIM27, RNF43, STRN, DDX6, CYLD, HOXC13, FANCC, VTI1A, ANK1, ABL1, RDM1, SEPTIN9, ALDH2, ID3, POT1, PWWP2A, AK3, CSF3, ISX, MSN, NSD2, TMEM127, CACNA1D, NCOA4, WT1, CCNE1, ETNK1, ALB, RALGDS, CASP8, TAF15, LASP1, ZRSR2, CDKN1B, PPP6C, STAT5B, SH3GL1, PRDM2, FEV, TNN, RAP1GDS1, BRD4, PRKACA, PTPRT, TMPRSS2, NTRK3, ERCC3, QKI, CHST11, PC, TBL1XR1, FBXO11, FANCA, HLF, U2AF1, AMT, EXT2, CSF1R, F12, CNTRL, IL7R, AKAP9, DCC, HLA-A, SMARCA4, RUNX1, LMO2, AK1, HERPUD1, FLCN, AFDN, PAX8, SMAD3, POLE, THRAP3, CDKN2A, COA4, EPHA3, GPC3, ZNF19, NDRG1, RLF, SUFU, NUTM2A, COX6C, TENT5C, GLI1, EPHA7, NPM1, SETBP1, C2, RNF213, FAS, CDK12, CA1, ACVR2A, SETD2, MDM2, HOOK3, ASXL1, IL21, AXIN1, ARHGAP26, CXCR4, PARG, TNF, FLI1, JAK3, MYH9, ARID1B, CALR, RSPO2, DDX10, CLP1, CBLC, GOPC, FANCG, ARHGAP5, BARD1, FANCD2, IL2, MB, ERBB3, RP1, YOD1, ASXL2, EPAS1, TLX1, ID2, CAMTA1, OXR1, AR, MUC16, EED, RMI2, DRG1, SND1, LZTR1, TPM4, TFRC, CDK4, PDGFRB, ABI1, GAS7, HOXD11, AXIN2, LEF1, FGFR1, GNA11, LRIG3, ATP2B3, CER1, CEP89, COL3A1, SPOP, SMARCB1, CDKN2C, FBXW7, TFE3, MET, LSM1, JAK2, CTNNB1, MYH11, MLLT6, JAK1, PMS1, TF, NBEA, NTHL1, BCL11B, BMPR1A, DCAF12, PDCD1LG2, SMAD4, BMP5, HNF1A, RANBP2, KIT, DDX1, COL1A1, AFF1, KLF4, CHD7, TNC, PRDM16, NCOA1, C5, BAP1, FAT3, TK1, SFPQ, TCF12, LHFPL6, ARID2, EXT1, CYP2C8, SDHB, BRAF, SFRP4, RNF4, LRP1, PBX1, DEK, TCEA1, MYC, PLCG1, TH, XPA, BCL9, TAL1, TNFRSF17, CREB3L1, ELL, KDSR, SLC45A3, ATP1A1, RIN2, PAFAH1B2, GATA2, RBM10, MUTYH, NRAS, FNBP1, ATRX, GRIN2A, SMARCE1, MAP3K1, F5, PIK3CA, CRTC1, RAD51B, HIC2, NFE2L2, KEAP1, PTEN, TOP1, KAT6B, RPL22, PTPN13, HEY1, ZNF521, LARP4B, MSH6, CS, NIN, ARAF, NFIB, ABL2, TCL1A, RPN1, CD209, SET, NR4A3, ZBTB1, ATF1, ZNF479, EGF, RBM15, DGCR8, TRIM24, TCF7, XPO1, EBF1, HRAS, DDR2, PDGFB, PTPRC, TCF7L2, RHOA, CD28, FAM131B, ELF4, SS18, KIAA1549, KMT2D, CDC73, TSC2, CBFB, IDH2, FBL, EIF3E, CDC6, SSX1, FLT3, AIP, PRPF40B, PPM1D, TRAF7, CUX1, MAP2K1, RET, NTRK1, APOBEC3B, VHL, RPL10, NCOR2, MECOM, STAG2, SDHA, CDH17, MAL, RUNX1T1, ZNF3, KCNJ5, WNK2, CARD11, SSX4, POLG, LMNA, PLAG1, PRKAR1A, EZR, CDH10, ITK, FIBP, KL, SPEN, MLLT11, NOTCH2, NFKB2, FOXR1, CD274, CD79A, KMT2A, AFF4, PBRM1, RSF1, PAX7, BUB1, NT5C2, TFPT, TP53, CBFA2T3, SDC4, HMGN2, TRIM33, PSIP1, KDR, FANCE, COL2A1, SMAD2, YWHAE, RARA, PALB2, MTOR, ATIC, PTK6, REL, SDHAF2, SDHC, PHF6, NUTM1, TERT, SF3B1, FAT1, ERCC5, S100A7, ASPSCR1, CDK6, PDE4DIP, EGFR, MB21D2, C7, STAG1, CLTC, SH2B3, NCKIPSD, CA4, PREX2, GMPS, TAF1, FUS, EML4, NUMA1, DAXX, ACVR1, ECT2L, GRM3, WAS, ERCC4, PDE4D, TBL1X, STAT3, NBN, PAX3, ALK, BTK, BLM, FLNA, ZCCHC8, ITGAV, TEC, CCDC6, TPM3, FLT4, PDCD1, F2, BCL2, PPFIBP1, LSM14A, FOXO3, ELF3, PAX5, C3, NUTM2B, AKT3, TRIM2, SPECC1, C6, IRF4, TG, SIRPA, HNRNPA2B1, HSP90AA1, NONO, KMT2C, BCL6, FAM135B, DDB2, FSTL3, A1CF, UTY, MLH1, GOLGA5, CIC, IST1, SDHD, RGPD3, PML, IL21R, BCL3, KLK2, LCK, AKT1, AFF3, CRNKL1, CCND2, CEP43, FKBP9, CNTNAP2, DROSHA, KNSTRN, BRD3, ARHGEF12, CUL3, DNMT3A, MLF1, PPARG, CDKN1A, PTPN1, TRIM3, SKI, USP6, ERCC2, CD2, LPP, BIRC3, WWTR1, MLLT3, CD27, EWSR1, MNX1, UBR5, IL6, CHEK2, ERBB2, CDC7, DNM2, HOXD13, BCLAF1, LAT, MLLT1, THRA, FBLN2, CRLF2, COA1, FCRL4, OTC, CNOT3, MEN1, AKT2, ARID1A, ZNF331, BRCA1, CCND1, BRIP1, PRPF4, FOXO1, BCOR, FGFR2, PIK3R1, ZFHX3, BCL9L, TAT, RSPO3, ERC1, CDH11, SF1, USP8, MT3, CRTC3, KIF5B, TRIP11, BCR, ETV1, NUP214, BCL2L1, CDH1, RCE1, ARHGEF1, BIRC6, MGA, POU2AF1, CCNB1IP1, FAT4, HMGA2, MT2A, TFG, FOXO4, MYB, MYD88, PTCH1, BUB1B, SRC, MN1, HOXA13, STK11, NCOR1, CSMD3, DNAJB1, GK, DDX3X, CANT1, TSC1, TBP, RECQL, CHIC2, IKBKB, NRG1, PRKCB, TSHR, MAPK1, ZNF429, RAC1, KLF6, NF2, PDC, PIK3CB, MAP3K13, HR, BCL7A, MSI2, TBXT, BCL11A, GATA3, KTN1, RHO, ERBB4, CDK1, CNBP, MED12, TGFBR2, APOB, CCNB1, KRAS, FH, ETV5, CREB3L2, MMUT, FES, IKZF1, KAT6A, FAH, SUZ12, CTNNA2, BCORL1, NFKBIE, PMS2, ZMYM3, NOTCH1, ZNRF3, CHD4, EP300, KAT7, MSH2, TNFAIP3, F7, ACSL6, CTNND2, PIM1, MDM4, EPS15, PHOX2B, WRN, RABEP1, GC, LRP1B, H3-3B, FOXP1, FGFR3, HIP1, CCR7, DICER1, WWP2, HIF1A, B2M, CR1, NACA, CTCF, FOXA1, ZNF384, BCL10, CDX2, FGFR4, FCGR2B, EIF4A2, GATA1, TP63, CHCHD7, ACSL3, P2RY8, CBLB, MYO5A, MTCP1, PPP2R1A, CD74, EZH2, UBP1, MPL, NCOA2, MRTFA, ARNT, FHIT, RAF1, PRCC, PSD, CREB3, CREBBP, PABPC1, PRDM1, POLQ, MITF, CNBD1, ROS1, ETV6, KDM6A, MAX, ATM, MAML2, CSF1, RB1, RAN, ERG, ATR, ZBTB16
Column: 41525_2021_229_MOESM2_ESM.xlsx-Supplementary_Data_1f-Unnamed_9
Caption: Table **1**  Supplementary Data 1

Genes (696): ERC1, AR, AKT2, EBF1, NUTM1, BTG1, POLQ, ELF3, ATF1, VTI1A, MLLT3, CBFB, SDC4, FUS, SP8, CCNB1IP1, MYH9, KEAP1, GNAQ, CSF1R, BCL9, TBP, CD274, MET, FES, MALT1, BUB1, ECT2L, BCL3, FBLN2, WDCP, GPHN, FLI1, BCOR, OMD, CBLB, BCL2L1, PRF1, ARHGAP5, ABL1, IL21R, CCND2, EN1, TK1, DDIT3, MLF1, OTC, PTEN, HMGA2, CLTC, GAS7, PPM1D, TCL1A, AMER1, MUC4, SEPTIN6, CDH11, ARHGEF1, IRS4, PRRX1, DDX10, H3-3A, WAS, ETNK1, ERG, PTPN13, TRIM33, SMARCB1, DICER1, KRAS, CANT1, CHIC2, GATA3, IL7, KMT2D, AXIN2, PRKACA, CSF1, NOTCH2, SBDS, AK3, NSD2, CNTNAP2, HOXD13, RPL5, RSF1, SDHA, DDB2, CD28, FANCA, PPP6C, TNC, BCL11B, TP63, RAC1, CDKN2A, SLC34A2, FGFR4, MYCN, FLCN, ARID1B, LARP4B, TSHR, BRD4, ARID1A, KLF6, KAT6B, QKI, BMPR1A, BCL9L, HOXA9, CLIP1, MUTYH, DNMT3A, BCR, EBP, LARP4, KAT6A, MAP3K13, SDHAF2, ATP1A1, NOTCH1, ASXL1, ID3, TSC1, RAD21, NUP214, MAPK1, ACKR3, TPM3, SUFU, IL7R, SMARCA4, PDGFRA, CHST11, NBN, TOP1, ID1, PSD, MAP2, LASP1, JAK1, HLF, FOXA1, ZNF429, COL3A1, FIBP, EIF1AX, CDH10, MAFB, APC, ASXL2, CYLD, RCC2, CYSLTR2, ARID2, TF, LMNA, CDH17, ZEB1, CDC73, CTNNA2, SS18L1, THRA, AKAP9, LSM1, DAXX, FANCC, ACVR1, CSMD3, RNF4, ARNT, MDM2, MGA, BMP5, PTPN1, PRDM2, NCOR2, FLNA, SMAD4, CDK1, NBEA, USP6, BUB1B, LRP1, COA4, FOXO3, RAF1, MEN1, PAX8, MSN, TET1, NTHL1, RNF2, MT2A, NF1, MED1, PBX1, NT5C, UBR5, C2, ZNF521, TLX3, FANCF, CARD11, CREB3, SDHC, KNSTRN, HR, PTPRC, ZNF3, CDK12, DROSHA, ARC, FANCE, RECQL4, IRF4, SMC1A, DEK, XPA, PTPRK, MRTFA, CA4, TCF7L2, TRAF7, NFKBIE, CTNNB1, HEY1, CYP2C8, YWHAE, AMT, GMPS, FAS, HIF1A, PTPRB, CALR, DCC, RET, ELF4, CR1, RAN, BCORL1, PMS2, TMPRSS2, ZNF331, TCP1, F12, DCAF12L2, FBL, LZTR1, GNAS, EPHA3, HOXA1, EIF4A2, CDKN1B, EML4, HOOK3, AKT1, ACSL3, POT1, MSH6, CDC6, MYOD1, EXT1, STAT6, NUTM2B, KDSR, TBX3, IKBKB, CUX1, CTNND2, CXCR4, RAD51, BIRC3, CD79A, ARHGAP26, DNM2, MYD88, ERCC3, APOB, RBM10, TRIM2, ETV5, SRGAP3, TNK1, CCR4, CCNB1, BRIP1, SALL4, ERCC5, SET, LMO2, ZCCHC8, CDK6, MECOM, PC, CHST1, ERBB4, SMAD3, TERT, TNFAIP3, SGK1, TNFRSF14, RCE1, PAX3, NR4A3, GC, DCTN1, BCL7A, EZR, HOXD1, AFF1, CRTC1, CREB3L2, RHO, SRC, SFRP4, DCD, ETV1, FST, EGFR, ANK1, COA1, YOD1, CDH1, ASPSCR1, MT3, ARHGEF12, SMARCE1, TGFBR2, FNBP1, DRG1, MLH1, PDGFRB, PTPN11, HSP90AB1, MYCL, CBL, KDM5C, TBL1X, KLF4, ERBB3, SRSF3, CIITA, PRPF4, FHIT, TBL1XR1, PIM1, ERBB2, PDE4DIP, F5, CD79B, RAP1GDS1, ZNF2, JAK3, BCL11A, DGCR8, BCL2, FAM47C, CD209, CARS1, NFIB, SIRPA, TRIM24, CCDC6, TFRC, EP300, PDE4D, STIL, WNK2, PTPN6, ABL2, H3-3B, HOXC11, EPHA7, MB21D2, DNAJB1, TPM4, HMGN2, TRIM27, PPP2R1A, CHCHD7, GLI1, TCF12, CDX2, ERCC2, LPP, STRN, PABPC1, ACVR2A, GRM3, MAML2, RLF, EXT2, RALGDS, RGPD3, S100A7, LAT, CREB1, EWSR1, PREX2, EPS15, MLLT10, CD2, STAT3, MNX1, SHTN1, ETV6, CNBP, BRCA2, NF2, TAL1, EPAS1, UBP1, SMO, SH3GL1, ERCC4, KLK2, PAX5, STAG1, RDM1, MLLT6, TRRAP, ROS1, TCEA1, PCBP1, NCOA1, KMT2A, NSD3, IL2, WRN, STAG2, IL6, AFF4, AIP, WT1, ZFHX3, ATRX, CER1, PRDM1, PSIP1, MED12, CDKN1A, FCGR2B, FOXL2, DDR2, RBM15, PICALM, JAZF1, FLT4, NPM1, NFATC2, EIF1, COL2A1, NTRK3, ITK, TBXT, B2M, MAX, JUN, RNF213, PHF6, ELN, KAT7, LCP1, CRTC3, RB1, CACNA1D, ESR1, PDC, EZH2, PPARG, TSC2, RMI2, CCNE1, ATP2B3, REL, NFE2, NUMA1, HOXA13, BCL2L12, C3, FOXO4, SI, ISX, DDX5, ELL, ZBTB16, AFF3, PIK3CA, F2, F3, CP, NSD1, SF1, FAM135B, AK2, CDKN2C, HERPUD1, RIN2, CNTRL, NKX2-1, RARA, SDHD, MYB, CTCF, DDX3X, SF3B1, HIP1, TCF7, PER1, CCNC, POU2AF1, PTCH1, RANBP2, PRCC, SYK, LIFR, RNF43, SPEN, GNA11, PCM1, RHOH, SMARCD1, LSM14A, ZNF384, FANCG, GATA1, VHL, BCL10, PDCD1LG2, SOX2, MAP2K4, ABI1, BCLAF1, IK, CEP89, KDR, SLC45A3, RUNX1T1, MITF, ECT2, SEPTIN9, TRIM3, AK1, PLCG1, GOPC, CEP43, KMT2C, TLX1, CHD7, WIF1, ID2, LRP1B, SOCS1, NFE2L2, FKBP9, PLAG1, FEN1, ZNRF3, LMO1, WWP2, MAF, CCR7, FAM131B, BIRC6, ELK4, SPOP, COL1A1, MAL, OXR1, CBFA2T3, FAT1, CUL3, BAP1, PPFIBP1, HRAS, HOXD11, GK, SKI, CHD4, MUC16, KIAA1549, FCRL4, TP53, MB, FBXW7, PARG, MYC, HNRNPA2B1, HNF1A, SSX1, BTK, TFE3, FANCD2, AXIN1, MYO5A, PHOX2B, RABEP1, IST1, SUZ12, TAT, MDM4, NFKB2, TAF15, PDCD1, RPL10, BARD1, BRCA1, A1CF, PALB2, GPC3, LEF1, GRIN2A, DDX6, STAT5B, TNFRSF17, TNN, XPC, KNL1, C6, OLIG2, TNF, SP1, FUBP1, PTK6, CSF3R, CREB3L1, FOXP1, RGS7, DCAF12, MAP2K1, C7, SMAD2, IKZF1, AKT3, KIT, FGFR1, MN1, LHFPL6, TPR, TMEM127, CHD2, CCND1, TCF3, SND1, EGF, LIF, ACSL6, CTNND1, KTN1, MLLT11, SFPQ, APOBEC3B, ZMYM3, SS18, PRDM16, ITGAV, BRAF, CD7, DCT, TEC, CAMTA1, EIF3E, HLA-A, PDGFB, XPO1, FAH, TFEB, MLLT1, P2RY8, PAX7, NUTM2A, FGFR3, RUNX1, CREBBP, SDHB, BRD3, RSPO2, ALK, PRKCB, HOXA11, TENT5C, HIC2, ROBO2, PML, CD27, RSPO3, PTPRT, KDM5A, RPN1, PIK3R1, PRKAR1A, MMUT, MAP2K2, FGFR2
Column: 41525_2021_229_MOESM2_ESM.xlsx-Supplementary_Data_1f-Unnamed_12
Caption: Table **1**  Supplementary Data 1

Genes (456): ETV5, HLA-A, PABPC1, CXCR4, LMNA, SRC, KLK2, SFPQ, BCL3, SND1, TRIP11, IDH1, NUP98, CA4, FANCC, GOLGA5, PTK6, PRRX1, S100A7, FCGR2B, DDX5, KAT6A, NFATC2, NOTCH2, TRAF7, HOXC13, WRN, MUTYH, PAX7, PDGFRA, MAP3K1, RSPO3, AFF3, BARD1, ERCC2, ACKR3, CEP89, IKZF1, SYK, HOXA13, RDM1, RNF213, A1CF, POT1, ZNF331, GATA2, LSM14A, MB21D2, NAB2, JUN, PPP6C, NONO, MDM2, FH, FLI1, SS18L1, ZBTB16, COL1A1, RHOH, MAF, MAL, GNA11, CNTRL, CA2, ACSL6, ARHGEF1, XPO1, ALB, ZBTB1, NCOR2, SFRP4, B2M, NCKIPSD, FANCD2, ZMYM3, CSF3R, PAX8, EIF4A2, CLIP1, LIFR, CIITA, ZNF384, MYB, PTPRB, DNM2, UBP1, CDK1, FAH, HOXD13, LMO2, MPL, KDM5A, OXR1, FLT3, WWP2, DROSHA, CHEK2, MYOD1, CNBD1, NFIB, PRDM2, RHO, ELL, TAL2, DAXX, CDX2, TOP1, DCD, FUS, GAS7, SDHA, CD74, PDCD1, MECOM, DDX6, RGS7, KAT6B, LARP4B, CALR, FOXA1, TMPRSS2, IL6, BRD4, CBFA2T3, TBXT, RARA, CREB3L2, SEPTIN5, MSH6, PPP2R1A, TPM4, ETV1, TH, STAG2, SDC4, ELN, ARHGEF12, NF1, EPAS1, BCR, CUX1, RPL22, DDX1, NRG1, ZNF479, SKI, PAFAH1B2, ID3, ACVR1, DCTN1, WWTR1, PRPF40B, RCC2, C3, KMT2C, FEV, TERT, TNFRSF17, GMPS, LZTR1, ASPSCR1, CD28, WNK2, PRCC, RALGDS, ESR1, H3C2, ID1, ANK1, CREB3L1, ATP2B3, MLLT6, ZNF521, NKX2-1, MYH1, FAM135B, PPARG, BCL9, IL21, CHST11, SMAD2, AXIN1, MLLT1, CSMD3, CDH11, STIL, TPR, NTRK3, PAX5, PRDM1, KL, AK1, TFRC, MUC16, FLCN, CDK6, NTRK1, RLF, CIC, LCP1, SDHC, TRRAP, ARC, PRF1, IL6ST, SMARCA4, IL2, MYO5A, BUB1, SOCS1, HRAS, PTPRK, MYCN, BLM, F7, LHFPL6, MSI2, RUNX1, LCK, MITF, NR4A3, ARHGAP26, NFE2L2, MN1, MTCP1, CDH17, PRDM16, C7, CCR7, TEC, MUC4, P2RY8, ERCC5, NBN, MYCL, QKI, FCRL4, ERG, NACA, TP63, FHIT, DUX4, RIN2, MYC, PBRM1, HOXA11, SALL4, SEPTIN6, HSP90AA1, MSN, NUTM2A, AKAP9, ROS1, EBF1, WAS, CCNB1IP1, FAM131B, EIF1, DDR2, KRAS, CR1, HNRNPA2B1, PCBP1, TGFBR2, NCOA4, SRGAP3, KIAA1549, SMAD4, MNX1, HOXA1, KIF5B, FGFR2, TNFAIP3, BCOR, CLTC, CSF1, BCL6, CA1, PMS1, LIF, FAT3, MAPK1, FAT4, CDK12, DCAF12, ETNK1, TAF15, RGPD3, SPEN, STK11, MT2A, GATA3, CD2, CYSLTR2, CACNA1D, BCL7A, CDKN2A, PIK3CB, FKBP9, MB, ATIC, VAV1, AK2, CD79B, USP6, SSX1, TCP1, PCM1, PMS2, BRAF, AFDN, NUTM1, PLCG1, SPECC1, BCL11A, TRIM2, PTPN6, ARNT, ABI1, POU5F1, SLC34A2, CDC73, DRG1, CTNNA2, ALK, FBL, PDGFB, FOXR1, FAM47C, MAP2K4, TNFRSF14, ERCC4, ITK, HOXC11, KMT2D, ZNF429, SUZ12, CRTC1, CDKN1A, POLQ, OLIG2, MYH9, SP6, SP8, PHOX2B, CRLF2, PPFIBP1, SP9, VTI1A, CD209, WT1, CUL3, BCL2, TAF1, CARS1, FLT4, JAK2, HLF, LMO1, NIN, SP1, HIP1, EGF, APOBEC3B, LARP4, BCL11B, IRF4, EZR, RPN1, ELF3, TG, CNOT3, NCOR1, MYH11, CCND2, DCAF12L2, EGFR, BTK, XPA, RAN, HOXD11, ZNF3, PRPF4, PTPN13, IK, ZNRF3, YWHAE, TNF, TNC, FANCA, PC, GRIN2A, GNAS, RUNX1T1, MLF1, GATA1, TCL1A, AK3, C2, NDRG1, SMAD3, MUC1, CLP1, RPL10, FOXO1, ZCCHC8, ABL1, RMI2, CER1, MAX, NF2, TFEB, FANCE, TBL1X, CASP8, PDCD1LG2, TPM3, KTN1, RET, CARD11, TNN, TLX1, BRD3, MED1, LAT, ATP1A1, KDM6A, EML4, CCND1, CYP2C8, CCNB1, ECT2, SF3B1, STRN, ATR, CAMTA1, EIF3E, H3-3B, CEP43, CDC7, KMT2A, FOXO4, SGK1, ETV6, USP8, ISX, SUFU, EXT1, CRTC3, PDE4D, DNMT3A, YOD1, ERBB2, HSP90AB1, F12, KIT
Column: 41525_2021_229_MOESM2_ESM.xlsx-Supplementary_Data_1f-Unnamed_15
Caption: Table **1**  Supplementary Data 1

Paper: PMC8361094 (part 6 of 21)
